Source: Rummagene, which extracts columns of genes from supplementary tables. Genes are given as human symbols even where the study used another organism, and not in the table's order.

Genes (6): CCL5, CCL20, CXCL1, TNF, CXCL10, IL6
Column: 41467_2021_26637_MOESM4_ESM.xlsx-Sup_Figure_6-Unnamed_2

Paper: PMC8568944
